Paper: PMC12563596
Source: Rummagene, which extracts columns of genes from supplementary tables. Genes are given as human symbols even where the study used another organism, and not in the table's order.

Column: diseases-13-00320.nxml-Table_3-Marker
Genes (7): NCAM1, LY9, PTPRC, CD200, CD81, KIT, CD19
